Paper: PMC10570672
Gene lists read by software from the paper's tables and supplementary files (Rummagene). Names were converted to human gene symbols, whatever the organism studied; row order is not kept.

Column: ccr-23-0956_supplementary_table_s1_suppts1.docx-0-Gene; ccr-23-0956_supplementary_table_s2_suppts2.xlsx-PEARL_baseline_mutations-Unnamed_1
Caption: Supplementary Table 1. List of the 21 genes included in the breast cancer panel used for sequencing, and the targeted coding regions in each case  Click here for additional data file
Genes (21): AKT1 AKT2 BRAF CDH1 EGFR ERBB2 ESR1 FGFR1 FGFR2 FGFR3 GATA3 KIT KRAS MAP2K4 MAP3K1 NF1 NRAS PIK3CA PTEN RB1 TP53

Column: ccr-23-0956_supplementary_table_s3_suppts3.xlsx-SingleSample-Unnamed_1
Caption: Supplementary Table 3. Complete table results for all patients (n=120) involved in C1D15 analysis  Click here for additional data file
Genes (20): AKT1 AKT2 BRAF CDH1 EGFR ERBB2 ESR1 FGFR1 FGFR2 FGFR3 GATA3 KIT KRAS MAP2K4 MAP3K1 NF1 PIK3CA PTEN RB1 TP53

Column: ccr-23-0956_supplementary_table_s3_suppts3.xlsx-SingleSample-Unnamed_21
Caption: Supplementary Table 3. Complete table results for all patients (n=120) involved in C1D15 analysis  Click here for additional data file
Genes (14): AKT1 BRAF CDH1 EGFR ERBB2 ESR1 GATA3 KRAS MAP2K4 MAP3K1 NF1 PIK3CA PTEN TP53

Column: ccr-23-0956_supplementary_table_s6_suppts6.docx-0-Mutations_by_Patients_1
Caption: Supplementary Table 6. Summary of all baseline mutations identified for the 146 patients with ctDNA detection  Click here for additional data file
Genes (17): AKT1 AKT2 CDH1 EGFR ERBB2 ESR1 FGFR1 FGFR2 GATA3 KRAS MAP2K4 MAP3K1 NF1 PIK3CA PTEN RB1 TP53

Column: ccr-23-0956_supplementary_table_s6_suppts6.docx-0-Mutations_by_Patients_5
Caption: Supplementary Table 6. Summary of all baseline mutations identified for the 146 patients with ctDNA detection  Click here for additional data file
Genes (19): AKT1 BRAF CDH1 EGFR ERBB2 ESR1 FGFR2 FGFR3 GATA3 KIT KRAS MAP2K4 MAP3K1 NF1 NRAS PIK3CA PTEN RB1 TP53

Column: ccr-23-0956_supplementary_table_s2_suppts2.xlsx-PEARL_baseline_mutations-Unnamed_21
Caption: Supplementary Table 2. Complete table results for all patients (n=201) involved in baseline (C1D1) analysis  Click here for additional data file
Genes (15): AKT1 BRAF CDH1 EGFR ERBB2 ESR1 FGFR2 GATA3 KRAS MAP2K4 MAP3K1 NF1 PIK3CA PTEN TP53
